Paper: PMC6962394
Source: Rummagene, which extracts columns of genes from supplementary tables. Genes are given as human symbols even where the study used another organism, and not in the table's order.

Column: 41598_2019_57335_MOESM1_ESM.xlsx-Sup_table_1-Unnamed_5
Caption: ruled out because they were not compatible with ACMG/AMP variant interpretation criteria (Supplementary Table **S1**)  Dataset 1
Genes (252): TNXB, G6PD, LCT, TREH, LRRK2, DUOX2, MMP9, ZFPM2, FANCC, TTR, NPHS1, ROS1, ABCA4, G6PC1, CD4, PIBF1, HEXA, NANOS1, SOD3, CRH, UBA5, POLH, PKLR, RBM8A, MAD1L1, GCKR, LTBP2, ANK1, ABCC8, SERPINA6, CRYGA, DCPS, FKBP10, ADAMTS13, FGFR4, TMEM216, PPP2R1B, EDA, BRCA2, FKTN, RNASEL, TSFM, GBE1, MC4R, SLC26A4, AIPL1, FCGR1A, PHYKPL, WFS1, LPL, HBB, SUGCT, GDF1, ROM1, NOBOX, CFTR, VPS13B, SERPINA7, UGT1A1, HFE, ALPL, PRSS1, SLC38A8, EYS, GPR161, PRLR, GJB2, SERPINA1, SLC3A1, PDE11A, MPO, DYNC2H1, GCGR, CYP21A2, GRIP1, AGA, WNT10A, PGAM2, MYH3, DRD4, DLD, PRIMPOL, SLC6A4, SCO2, F5, EHBP1, WARS2, IRGM, SBDS, AGBL1, GCDH, PRODH, FSHR, ZEB1, GAA, GATA4, KRT8, UCP3, RAG2, BCKDHB, STOX1, ANKS6, CRYGB, ACADS, APOE, ACADM, HOXB13, UBQLN2, NTF4, CPT2, ASPA, F11, GHRL, ERCC2, SPRY4, MAPK7, MPL, PRB3, DHCR7, DYNC2I1, AR, DCAF17, SRD5A2, BCHE, CTRC, PRRT2, CCL2, THBD, ZC3H14, KLHDC8B, BLK, HOGA1, PPOX, HYLS1, FLG, ANO10, PKHD1, GATA6, DDX11, XYLT1, TYR, RHD, APOA4, KIZ, ABCC6, CNGA3, NOD2, GLUD2, IER3IP1, FBP1, PRKDC, PGAP3, PIK3R5, SLC5A2, SLC7A9, DSTYK, SLC67A1, SLC26A3, SHOX, MBL2, HTT, SLC7A14, LDLRAP1, CRADD, VWF, KLKB1, CNTN2, HBD, OCA2, SAA1, KCNK18, CCR5, MYC, CERKL, C2, CCDC170, C9, SLC34A3, C6, LIPC, C1GALT1C1, CLRN1, INCENP, GNRHR, CD36, ELP1, KIAA0586, PAH, SEMA3A, F2, IL4R, SERPINB7, GNE, FANCM, SRGAP2, SPINK5, DUOXA2, ERCC3, APOC2, OTOF, ANO5, ZNF469, SLC26A2, SLC36A2, TPR, PADI3, ACKR1, PER3, PKD1, SLC17A5, BCL11A, RAD54B, FUT2, SLC14A1, DCHS1, TBXAS1, CHST8, GLE1, PLG, TUBB2B, MYOC, IL36RN, PPT1, OPLAH, SLC34A1, MEFV, PTPRJ, PMM2, FCN3, NCF1, EPHB2, GPIHBP1, SOHLH1, CHD2, DHDDS, APOC3, POLR1G, KRT18, FOXC1, SLC4A1, PLA2G7, NIN, SERPINB8, CRB2, RAD51, CST3, ATP7B, ABCC2, NUCB2, XPC, SMN2, KLHL10
